Paper: PMC7836007
Source: Rummagene, which extracts columns of genes from supplementary tables. Genes are given as human symbols even where the study used another organism, and not in the table's order.

Column: entropy-23-00128.nxml--State
Caption: **Table 5**  Different methods each fault state accuracy rateRCMMFDE-JMIM-SVMG1G2G3G4G5G6G7G8Total
Genes (6): PRB3 C6orf47 CLIC1 MSH5 GPANK1 BAG6
